Paper: PMC13654947
Source: Rummagene, which extracts columns of genes from supplementary tables. Genes are given as human symbols even where the study used another organism, and not in the table's order.

Column: 41419_2026_9008_MOESM3_ESM.xlsx-Iron_metabolism_regulators-SYMBOL
Genes (71): ABCB6 ABCB7 ACO1 ALAS2 ATP13A2 ATP6AP1 ATP6V0A2 ATP6V0D1 ATP6V1A ATP6V1G1 B2M BDH2 BMP6 BOLA1 BOLA2 BOLA2B BOLA3 CP CYB561 CYB561A3 CYBRD1 EGLN1 ERFE FBXL5 FLVCR1 FRRS1 FTH1 FTHL17 FTL FTMT FXN GDF2 GLRX3 GLRX5 HAMP HEPHL1 HFE HIF1A HJV HMOX1 HPX IFNG IREB2 ISCU MYC NAGLU NCOA4 NDFIP1 NEO1 NUBP1 PICALM SCARA5 SLC11A1 SLC11A2 SLC22A17 SLC39A14 SLC39A8 SLC40A1 SLC46A1 SMAD4 SOD1 SRI STEAP2 STEAP4 TF TFR2 TFRC TMPRSS6 TTC7A VMA12 VMA22

Column: 41419_2026_9008_MOESM3_ESM.xlsx-Normal-TNBC-FeMs-deg-gene
Genes (42): ACO1 ATP13A2 ATP6AP1 ATP6V1A ATP6V1G1 B2M BDH2 BMP6 BOLA1 BOLA3 CP CYB561 CYBRD1 FBXL5 FLVCR1 FTH1 FTHL17 GLRX3 GLRX5 HFE HIF1A HPX IREB2 ISCU NAGLU NCOA4 NDFIP1 NEO1 PICALM SCARA5 SLC22A17 SLC39A14 SLC39A8 SLC40A1 SLC46A1 SMAD4 SOD1 STEAP2 STEAP4 TF TFRC TTC7A

Column: 41419_2026_9008_MOESM4_ESM.xlsx-Control-OTS186935-deg-gene_id
Genes (1704): AAMDC AASDHPPT AASS ABCA1 ABCA3 ABCA5 ABCA7 ABCC3 ABCD3 ABCE1 ABHD16A ABHD18 ABHD4 ABTB1 ABTB2 ACADSB ACAP1 ACAP2 ACAT2 ACBD4 ACHE ACOT1 ACOX2 ACP5 ACSF2 ACSS1 ACSS2 ADAM11 ADAM8 ADAM9 ADAMTS7 ADAMTS9 ADAT2 ADCK5 ADCYAP1R1 ADGRA2 ADGRE1 ADGRG1 ADGRG6 ADGRV1 ADORA2B ADPRHL1 ADSS2 AFG2A AGAP4 AGBL3 AGER AGGF1 AGR2 AHCTF1 AHI1 AHNAK2 AHRR AIMP1 AK4 AKAP11 AKAP5 AKR1B10 AKR1C1 AKR1C2 AKR1C3 ALAS1 ALCAM ALDH3B1 ALDOA ALDOC ALKBH8 ALOXE3 AMD1 AMDHD1 ANGPTL4 ANKRD36C ANKRD37 ANKZF1 ANLN ANO2 ANO7 ANO8 ANP32E ANXA1 ANXA9 AOC3 AP1AR AP4E1 APBA1 APC APCDD1L APLP1 APOBEC3F APOL1 APOL2 APOL3 APPL1 AQP1 AQP3 AQR ARAP2 ARC AREG ARFGEF1 ARHGAP11A ARHGAP20 ARHGAP27 ARHGAP29 ARHGAP5 ARHGEF16 ARHGEF25 ARHGEF26 ARID2 ARID4A ARID4B ARID5A ARL13B ARL4C ARL5A ARL5B ARLN ARMC9 ARMCX2 ARRB1 ARSD ASCC3 ASGR1 ASIC1 ASPH ASPM ASRGL1 ATAD2 ATAD5 ATF3 ATM ATOSB ATP11C ATP13A3 ATP2A3 ATP2B1 ATP7B ATP9A ATR ATRX ATXN1 B3GAT2 B3GNT3 B3GNT4 B4GALT6 B9D1 BARD1 BAZ1A BBC3 BCAT1 BCL3 BCLAF1 BDNF BDP1 BHLHE40 BHLHE41 BIRC2 BLM BLTP1 BLTP3B BLVRB BMF BMI1 BNIP3 BOC BOD1L1 BPHL BPTF BRCA1 BRCA2 BRD10 BRIP1 BRWD1 BST1 BTBD19 BTG1 C18orf54 C19orf33 C1QL1 C1QL3 C1QL4 C1QTNF3 C21orf91 C22orf23 C2CD5 C2orf69 C2orf72 C5orf34 C9orf152 CA11 CA9 CABP1 CACFD1 CACNA1H CACNA1I CACNA2D1 CACNB3 CACNB4 CALB2 CALHM2 CALHM5 CAMK4 CAPG CAPN5 CARF CARNMT1 CASP8AP2 CATSPER3 CAVIN2 CAVIN3 CBLB CBX3 CCAR1 CCDC112 CCDC138 CCDC14 CCDC18 CCDC188 CCDC24 CCDC66 CCDC69 CCDC88A CCDC88B CCDC91 CCL2 CCL24 CCN3 CCNE2 CCNG2 CCNL1 CCP110 CCPG1 CCRL2 CD22 CD24 CD274 CD2AP CD33 CD3D CD63 CD82 CDC42BPA CDC42EP5 CDC7 CDCA7 CDCP1 CDK1 CDK18 CDK6 CDKN1A CDKN1C CEACAM1 CEBPB CEBPZ CELSR3 CENPC CENPF CENPK CENPU CEP120 CEP135 CEP152 CEP170 CEP192 CEP290 CEP295 CEP350 CEP44 CEP57 CEP57L1 CEP83 CEP85L CEP97 CERCAM CERS4 CFAP44 CFAP58 CFAP97 CFHR1 CHAC1 CHD1 CHD5 CHD9 CHIC1 CHM CHML CHORDC1 CHPF CHRM1 CIBAR1 CILK1 CIP2A CKAP2 CLDN1 CLDN23 CLDN4 CLDN7 CLGN CLIC3 CLIP2 CLK1 CLK4 CLSPN CLSTN3 CLYBL CMTM1 CNIH3 CNOT12 CNOT6L CNTRL COBL COBLL1 COL16A1 COL4A1 COL8A1 COL9A3 CORO2B CPA4 CPAP CPED1 CPLANE1 CPQ CPSF2 CPT1C CRAT CRB3 CREB1 CREB3L1 CRLF2 CSAG3 CSE1L CSF1 CSF1R CSF2 CSF2RA CSF3 CSNK1G3 CSPG4 CSRNP1 CST1 CT83 CTDSPL2 CTNNAL1 CTSD CUL5 CUL7 CXCL2 CXCL8 CYB5D2 CYP1A1 CYP1B1 CYP4F11 CYP51A1 CYS1 CYSRT1 CYSTM1 CYTH4 DCAF17 DCLRE1A DCP2 DCUN1D1 DCUN1D4 DDAH2 DDIT3 DDIT4 DDX18 DDX21 DDX60L DEK DENND1B DENND2A DENND4A DEPDC1 DEPDC1B DEPP1 DGKE DGKH DHCR24 DHCR7 DHRS2 DHX29 DHX36 DHX58 DIAPH3 DICER1 DIS3 DKK3 DLGAP5 DLL4 DNA2 DNAH2 DNAJB14 DNAJB2 DNAJB4 DNAJC10 DNAJC13 DNAJC2 DNM1L DOCK10 DPH6 DPM3 DPY19L3 DPY19L4 DPYSL3 DRC10 DSCC1 DUS4L DUSP10 DYNC2H1 DYRK1B DYSF DZIP3 E2F8 EBF4 ECT2 EDEM3 EDN1 EDRF1 EEA1 EEF1AKMT2 EEIG2 EFCAB7 EFNA3 EGR1 EGR2 EHD2 EIF1AX EIF2S2 EIF3CL EIF3M EIF5 EIF5B ELAPOR1 ELK3 ELK4 ELMOD2 ELOVL3 EMB EMILIN1 EML2 EML5 EMP1 ENAH ENO2 EOGT EPAS1 EPB41L4A EPOR ERBIN ERCC6L ERCC6L2 ERG28 ERGIC2 ERRFI1 ESCO2 ESF1 ETAA1 ETNK1 EXOC5 EXOSC9 EZH2 F2RL1 F2RL3 FADS2 FAM111A FAM111B FAM131C FAM133B FAM135A FAM153A FAM184A FAM43A FAM76B FAM9B FANCB FANCM FANK1 FAR1 FBLN1 FBXL15 FBXL3 FBXL4 FBXO2 FBXO32 FBXO43 FBXO5 FCHO2 FCMR FDFT1 FDPS FERMT3 FGFBP1 FHDC1 FIBCD1 FIGNL1 FKBP5 FLVCR2 FMN1 FMR1 FOS FOSB FOXD4 FOXN2 FOXO4 FOXQ1 FSIP1 FTH1 FTL G2E3 GABARAPL1 GABPA GABPB1 GABRA5 GABRE GADD45G GALK1 GALNT12 GALNT6 GAS7 GBP2 GCFC2 GCNT3 GCOM1 GDF15 GEN1 GET4 GFPT2 GGT1 GGT5 GHDC GIPR GJA3 GLIS1 GLS GMCL1 GMNN GNA15 GNB4 GNL3 GNPTAB GOLGA7B GOLGA8B GOPC GPBP1 GPC1 GPD2 GPHRA GPNMB GPR132 GPR153 GPR180 GPR39 GPR63 GPRC5C GRAMD1C GREB1 GSN GSTM1 GSTT2B GTF2A1 GTF2H2C GTPBP10 GUCY1A2 GULP1 GXYLT1 H1-0 H1-10 H4C8 HAT1 HAUS3 HAUS6 HCFC1R1 HCN2 HDAC11 HDAC5 HDAC9 HDDC3 HECTD1 HECTD2 HECW2 HELLS HEMK1 HERPUD1 HES2 HES7 HHIP HID1 HIF1A HIPK3 HKDC1 HLA-C HLA-DMA HLA-E HLTF HMGCL HMGCR HMGCS1 HMMR HMOX1 HNF4G HOGA1 HOOK1 HOOK2 HOOK3 HOXB3 HOXD1 HPCAL1 HRNR HS1BP3 HS6ST3 HSD17B14 HSD17B7 HSD3B7 HSH2D HSP90AA1 HSPA14 HSPA1A HSPA4L HSPA6 HSPB8 HTRA3 HYAL1 HYAL3 IBTK ICA1L ICAM1 ICE1 ICE2 ID2 IDE IDH1 IDH2 IDI1 IDUA IER3 IER3IP1 IER5L IFFO1 IFI27L2 IFI35 IFI44 IFI6 IFIH1 IFIT1 IFIT2 IFIT3 IFIT5 IFITM10 IFT43 IFT70A IGFBP6 IKZF2 IL11RA IL17RC IL22RA1 IL24 IL27RA IL2RB IL32 IL6 IL6R IL7R ING3 ING4 INO80D INPP5J INSIG1 INSL4 INTS13 IPMK IPO4 IPO5 IPO7 IQCH IQSEC2 IRAK2 IREB2 IRF5 ISG15 ISG20 ITGA3 ITGAV ITGAX ITGB3 ITGB4 ITPKC ITPRID2 JAK2 JAKMIP2 JOSD2 JPH1 JUNB JUND JUP KANSL1L KBTBD8 KCND1 KCNK3 KCNMB4 KCNN4 KCNQ3 KCNQ5 KCTD11 KDM4B KDM6B KHK KIAA0513 KIAA0586 KIAA1217 KIF11 KIF14 KIF15 KIF18A KIF20B KIF21A KIF23 KIF27 KIF2A KIF3C KIF5B KIZ KLC3 KLC4 KLF12 KLF13 KLHL11 KLHL15 KLHL24 KLHL30 KLHL8 KMT2E KNL1 KNTC1 KRAS KRR1 KRT17 KRT19 KRTAP2-3 KTN1 L1CAM LAMA1 LAMC2 LARP4 LAT2 LBX2 LCORL LCP1 LDLR LDLRAD4 LEPR LGALS1 LGALS3 LHX4 LIF LIFR LIG4 LIN54 LIN7C LIN9 LIPG LMAN1 LMNTD2 LMO2 LMO3 LMTK3 LNPEP LOC102724023 LOC102724594 LPAR2 LPAR5 LPGAT1 LPXN LRP1 LRPPRC LRRC15 LRRC23 LRRC27 LRRC37A3 LRRC40 LRRC49 LRRC4B LRRC58 LRRC8B LRRCC1 LRRIQ1 LRSAM1 LSS LTK LTN1 LTV1 LUC7L3 LURAP1L LYPD3 LYRM7 LZTS2 MAFF MAGEA2B MAGED1 MAGED2 MALT1 MAMDC4 MANEA MAP10 MAP1A MAP3K1 MAP3K10 MAP3K20 MAP3K21 MAP3K7 MAP3K7CL MAP9 MAPK8 MAPRE3 MAPT MARCHF2 MAST1 MAT1A MATN2 MB21D2 MBIP MBNL1 MBNL2 MBNL3 MBP MC1R MCF2L MCIDAS MCM10 MCM8 MDFIC MDM2 MECOM MEGF6 MEIS3 METAP2 METTL14 METTL15 METTL25B METTL27 METTL8 MFAP3L MGAT4A MGST3 MIA3 MIB1 MICU2 MIER3 MIGA1 MINAR1 MIOS MIS18BP1 MISP MLPH MMAB MMP1 MMP11 MMP13 MMP15 MMP24OS MMP3 MMS22L MOB3C MOB4 MORC3 MPHOSPH10 MPHOSPH9 MPI MPPE1 MR1 MRAP2 MRC2 MRE11 MRNIP MROH1 MRPL42 MRTFB MSH2 MSMO1 MTARC1 MTBP MTERF3 MTHFR MTREX MTX3 MUC1 MUC12 MUC5B MVD MVK MVP MX2 MXD4 MYADM MYB MYBL1 MYCBP MYLIP MYNN MYO15B MYO1E MYO7A MYOM3 MYORG MYSM1 N4BP2L2 NAA15 NAA16 NAA50 NAB2 NADK2 NAE1 NAT14 NATD1 NAV2 NBN NCALD NCAPG NCF2 NCKAP1 NDC1 NDC80 NDRG1 NECAB3 NECTIN3 NEDD4 NEGR1 NEK2 NEK7 NEK8 NEMF NEU1 NEXN NFATC4 NFIA NFKB2 NFKBIE NFYB NGEF NHLRC2 NIN NIPBL NIPSNAP1 NKTR NOC3L NOD2 NOL11 NOL8 NOP58 NOSTRIN NPAS1 NPAT NPC2 NPIPA1 NR1D2 NR1H3 NR2F1 NR4A1 NR6A1 NRIP1 NRK NSDHL NSRP1 NT5C3A NTM NTNG2 NTSR1 NUDCD1 NUDT14 NUDT18 NUDT21 NUF2 NUP54 NYNRIN OAS2 OASL OBI1 OCEL1 ODR4 OGFRL1 OLFML2A OLFML3 ONECUT2 OPA1 OPLAH OPTN ORAI2 ORAI3 ORC3 OSBPL8 OSGIN1 OTOGL OTUB2 OTUD4 OTUD6B P2RX4 P2RX6 P2RY2 P2RY6 P4HA1 P4HA2 PABPC4L PADI1 PADI3 PALM PALS1 PANX2 PAPOLA PARP10 PARVB PATL2 PAWR PAX8 PAXBP1 PBRM1 PBXIP1 PCDH1 PCDHB15 PCGF5 PCM1 PCYT2 PDE1C PDE3B PDE4D PDE5A PDGFB PDGFRL PDIK1L PDK1 PDS5A PDS5B PDZD7 PEX11G PEX39 PFKFB4 PGAM4 PGAP1 PGM1 PGPEP1 PHACTR2 PHC3 PHETA1 PHF10 PHF14 PHF3 PHF6 PHIP PHLDA2 PHOSPHO1 PHPT1 PHTF2 PIK3C2A PIK3C2B PIK3CD PIK3IP1 PIK3R5 PINK1 PINLYP PITPNM3 PIWIL2 PKIB PKN2 PKP2 PLA2G6 PLAT PLAU PLCB1 PLCD1 PLCH2 PLD1 PLEKHA4 PLEKHB1 PLEKHG1 PLEKHG4B PLEKHG5 PLK4 PLS1 PLXNA3 PM20D2 PMS1 PNISR PNMA2 PNN PNPLA7 PNPT1 PNRC1 PNRC2 POFUT4 POLA1 POLD4 POLE2 POLK POLQ POLR1F POLR3F POLR3G POU2F1 POU2F2 PPAT PPFIA4 PPIG PPIL4 PPIP5K2 PPM1L PPP1R12A PPP1R15A PPP1R9A PPP2R5B PPP4R2 PPWD1 PRAF2 PRDM5 PRDX5 PREX1 PRICKLE2 PRIMPOL PRKAA1 PRKD3 PRMT3 PRPF38B PRPF39 PRPF40A PRPH PRR36 PRSS3 PRSS8 PRTG PRX PSAT1 PSD4 PSMB10 PSMB9 PTAR1 PTBP2 PTBP3 PTGES PTGS2 PTHLH PTK2B PTK6 PTPN11 PTPN13 PTPN6 PTPRR PUM3 PURA PUS7 PUS7L PYGO1 PYROXD1 QPCT QPCTL QSER1 RAB11FIP2 RAB17 RAB20 RAB33B RAB36 RAB39A RAB43 RAB7B RABAC1 RABL2A RAD18 RAD21 RAD50 RAD51AP1 RAD54B RAET1E RAET1G RAET1L RALGAPA1 RANBP2 RANBP6 RAP1GAP RAPGEF5 RAPGEF6 RASA2 RASD2 RASSF4 RASSF8 RB1 RBAK RBBP8 RBL1 RBM25 RBM26 RBM27 RBM7 RBMS3 RC3H2 RCHY1 RCSD1 RDH16 RDX REEP2 REEP6 RELB RENBP REV3L RFC1 RFC3 RFESD RFXAP RGL1 RGS5 RGS9 RIBC2 RIF1 RILP RIMBP2 RIMBP3 RIMKLA RIMOC1 RIMS1 RIMS2 RIMS3 RINL RIOX2 RIPK4 RMDN2 RMI1 RND3 RNF122 RNF138 RNF144B RNF215 RNPC3 ROCK1 ROCK2 ROM1 RPAP2 RPAP3 RPF2 RPGRIP1L RPS6KA2 RPS6KA5 RPS6KB1 RRAS RRP15 RSAD2 RSBN1L RSPH3 RTN2 RTN4R RUNX2 RXRA RYR3 S100A10 S100A13 S100A2 S100A3 S100A4 S100A5 S100A6 S1PR2 SACK1A SACS SARDH SASS6 SAT1 SAXO3 SAXO6 SCAF11 SCAI SCD SCIN SCML2 SCN2A SCNN1D SDR16C5 SDSL SEC14L4 SECTM1 SELENBP1 SEMA3B SEMA3C SEMA3E SEMA6C SENP6 SENP7 SEPTIN7 SERHL2 SERINC2 SERPINA1 SERPINF2 SERTAD1 SERTAD4 SESTD1 SETD2 SETD9 SETMAR SFXN3 SGMS2 SGO2 SH2B2 SH2D5 SH3BP5 SH3TC1 SHC4 SHFL SHISA4 SHISAL1 SHLD2 SHPRH SIGIRR SIK1 SIKE1 SKA3 SKIC3 SKP2 SLAMF7 SLC12A8 SLC13A4 SLC16A13 SLC16A2 SLC16A7 SLC17A5 SLC17A7 SLC25A1 SLC25A24 SLC25A32 SLC25A35 SLC25A45 SLC26A4 SLC2A1 SLC2A3 SLC2A6 SLC30A1 SLC35A3 SLC36A4 SLC37A2 SLC39A10 SLC4A7 SLC5A3 SLC66A1 SLC66A3 SLC67A1 SLC6A8 SLC7A11 SLC7A2 SLCO1B3 SLCO4A1 SLF1 SLFN5 SLK SLTM SMAD1 SMAD5 SMAD7 SMARCA5 SMARCAD1 SMARCE1 SMC2 SMC3 SMC4 SMC5 SMC6 SMCHD1 SMG1 SMIM10L2A SMIM11 SMIM13 SMIM14 SMIM29 SMPD1 SNAP91 SNCG SNRNP48 SNTA1 SOCS4 SOCS6 SOD3 SOS1 SP3 SP4 SPACA9 SPAG4 SPANXA1 SPANXD SPATA20 SPATA32 SPCS3 SPDEF SPDL1 SPHK1 SPIN4 SPINT2 SPNS2 SPOCD1 SPOCK1 SPOCK2 SPOPL SPTB SPX SQLE SQSTM1 SRCIN1 SREBF2 SREK1 SREK1IP1 SRSF10 SRSF11 SSB SSC4D SSX2IP STAG1 STAG2 STARD10 STC1 STC2 STING1 STK31 STRN STXBP4 STXBP6 STYX SUCLA2 SUCO SUN3 SUZ12 SYDE2 SYNC SYNE2 SYT12 SYT17 TACC2 TAF1D TAF9B TAOK1 TAP1 TASOR TASOR2 TBC1D10A TBC1D15 TBC1D17 TBC1D4 TBL1XR1 TCAF2 TCAP TCEA2 TCERG1 TCF12 TCF4 TCN2 TCP11L2 TCTA TDRKH TEAD1 TEKTIP1 TENM4 TENT2 TENT4B TENT5C TERT TFAM TFAP2C TGFA TGFB1 TGFBR3 THAP5 THAP8 THBS3 THEMIS2 THOC1 THOC2 TIA1 TIMP3 TINF2 TIPARP TIPE3 TLCD4 TLE6 TM4SF1 TM4SF19 TM7SF2 TMC8 TMCC2 TMCC3 TMED5 TMEM106A TMEM123 TMEM132A TMEM150A TMEM156 TMEM161B TMEM168 TMEM219 TMEM229B TMEM256 TMEM267 TMEM42 TMEM61 TMEM63C TMEM8B TMOD3 TMPRSS15 TMTC3 TMX3 TNFRSF14 TNFRSF1B TNFRSF9 TNFSF15 TNFSF9 TNIK TNIP1 TNNT1 TNPO1 TNS4 TNXB TOMM5 TOP2A TOP2B TOPBP1 TOX2 TP53I3 TP53INP1 TP53INP2 TPCN1 TPR TRAF1 TRANK1 TRAPPC8 TRDMT1 TRIB1 TRIM16 TRIM21 TRIM23 TRIM37 TRIM54 TRIM59 TRMT10A TRMT10C TRMT13 TRPM4 TRPM7 TRPV2 TSC22D1 TSC22D3 TSEN15 TSPAN10 TSPAN2 TSPAN7 TSSK6 TTC14 TTC21A TTC21B TTC33 TTC39A TTK TTLL1 TTLL11 TUBA1A TUBB4A TWF1 TXLNG TYW3 U2SURP UACA UAP1L1 UBA6 UBA7 UBE2L6 UBR3 UCHL5 UCN2 UFL1 UGGT2 UHMK1 UHRF1 ULBP2 UNC13A UPF3B USP1 USP15 USP24 USP34 USP45 USP47 USP53 USPL1 UTP15 UTP20 UTP23 VAT1 VCPKMT VEGFA VGF VGLL3 VIPR1 VKORC1 VLDLR VMA21 VMAC VPS13A VPS9D1 VSIG10L VSTM2L VWA5B2 WASHC4 WDHD1 WDR17 WDR35 WDR36 WDR43 WDR75 WDR76 WDR89 WFDC3 WIPI1 WNT11 WNT7B WWC2 XAGE1A XPO1 XPO4 XRCC2 XRN1 YES1 YOD1 YPEL3 YTHDC2 ZBTB11 ZBTB26 ZBTB33 ZBTB37 ZBTB6 ZBTB7C ZC3H12A ZC3H12B ZC3H15 ZC3HAV1 ZDHHC17 ZDHHC20 ZDHHC24 ZEB1 ZFAND1 ZFHX2 ZFP36 ZFP69B ZFX ZFYVE1 ZFYVE16 ZGRF1 ZHX1 ZMAT1 ZMYM1 ZMYM4 ZNF10 ZNF107 ZNF121 ZNF146 ZNF148 ZNF169 ZNF180 ZNF182 ZNF195 ZNF235 ZNF25 ZNF260 ZNF280C ZNF286A ZNF300 ZNF302 ZNF354A ZNF367 ZNF37A ZNF425 ZNF430 ZNF467 ZNF507 ZNF518A ZNF519 ZNF521 ZNF546 ZNF554 ZNF569 ZNF583 ZNF605 ZNF614 ZNF615 ZNF639 ZNF644 ZNF655 ZNF668 ZNF670 ZNF675 ZNF714 ZNF718 ZNF721 ZNF747 ZNF770 ZNF774 ZNF780A ZNF780B ZNF800 ZNF804A ZNF81 ZNF837 ZNF84 ZNG1F ZRANB2 ZSWIM4 ZSWIM5 ZZZ3

Column: 41419_2026_9008_MOESM4_ESM.xlsx-Control-SUV39H2_KO-deg-gene_id
Genes (2049): A4GALT AAMDC AASS ABCA1 ABCA2 ABCA3 ABCC3 ABCC4 ABCC9 ABCD3 ABCE1 ABHD15 ABHD4 ABHD6 ABRACL ABRAXAS1 ABTB2 ACACA ACADSB ACAP1 ACAP2 ACCS ACER3 ACSL3 ACSL4 ACTMAP ADA ADAM10 ADAM22 ADAM9 ADAMTS12 ADAMTS6 ADAMTS9 ADAMTSL1 ADAMTSL5 ADAP1 ADD3 ADGRD1 ADGRE1 ADGRG1 ADGRG6 ADGRL2 ADGRV1 ADM ADM2 ADORA2B ADPRHL1 ADTRP AFAP1L2 AFF4 AGAP4 AGBL3 AGL AGPS AGTPBP1 AGTRAP AHCTF1 AHI1 AHNAK2 AHRR AJM1 AKAP11 AKAP5 AKAP9 AKR1B10 AKR1C1 AKR1C3 AKT3 ALAS1 ALCAM ALDH3B1 ALDOC ALKBH7 ALMS1 ALOXE3 ALPK3 AMD1 AMIGO2 AMPD3 ANAPC4 ANGPTL4 ANK3 ANKIB1 ANKRD1 ANKRD18B ANKRD36 ANKRD36C ANKRD37 ANKRD44 ANKRD50 ANLN ANO2 ANOS1 ANP32E ANTXR1 ANTXR2 ANXA9 AOC3 AP4E1 APC API5 APOBEC3F APOL1 APOL2 APOL3 APOOL APPL1 AQP11 AQP3 AQR AR ARC ARFGEF1 ARFGEF2 ARHGAP11A ARHGAP18 ARHGAP19 ARHGAP20 ARHGAP27 ARHGAP28 ARHGAP29 ARHGAP32 ARHGAP39 ARHGAP5 ARHGEF10 ARHGEF12 ARHGEF16 ARHGEF2 ARID2 ARID3A ARID4A ARID4B ARL13B ARL5B ARL8A ARMC7 ARMC9 ARMCX1 ARMCX6 ARSD ASB16 ASCC3 ASGR1 ASH1L ASIC3 ASPH ASPHD1 ASPM ASXL2 ATAD2 ATAD5 ATF3 ATF4 ATF7IP ATG2B ATM ATOSB ATP11B ATP11C ATP13A3 ATP1A3 ATP2B1 ATP6V0A1 ATP6V0C ATP6V0E1 ATP6V1F ATP8A1 ATR ATRX AVPI1 B3GALNT2 B3GALT6 B3GNT3 B3GNT4 B3GNT9 B4GALT6 BAIAP2 BAK1 BAMBI BANK1 BANP BARD1 BAZ2B BBC3 BBX BCAT1 BCKDHB BCL3 BCLAF1 BDNF BDP1 BEST3 BHLHE40 BICDL1 BIRC2 BIRC6 BLM BLOC1S3 BLTP1 BLTP3B BLVRB BMF BMP2 BMP2K BOC BOD1L1 BOLA1 BPTF BRCA1 BRCA2 BRD10 BRF2 BRI3 BRIP1 BRWD3 BST1 BTAF1 BTBD19 BTG1 C11orf68 C12orf57 C15orf61 C17orf113 C18orf32 C18orf54 C19orf81 C1QL1 C1QL3 C1orf56 C21orf91 C2CD3 C2CD5 C2orf42 C2orf69 C5 C6orf163 C8orf58 CA14 CA9 CABP1 CACFD1 CACNA1G CACNA1H CACNA2D1 CACNB2 CACNB3 CACNB4 CALD1 CAMK1 CAMK4 CAND1 CAPG CAPRIN2 CAPS2 CARF CARNMT1 CASD1 CASP4 CASP8AP2 CAV1 CAVIN2 CBX5 CCAR1 CCDC102A CCDC107 CCDC138 CCDC14 CCDC146 CCDC15 CCDC18 CCDC180 CCDC186 CCDC22 CCDC24 CCDC85B CCDC88A CCDC88B CCDC9B CCL2 CCL3L3 CCN3 CCNE2 CCNG2 CCNO CCP110 CCRL2 CD22 CD24 CD2AP CD3D CD63 CD79B CD83 CD8A CD96 CDC27 CDC42BPA CDC42EP5 CDC50A CDCA2 CDCA7 CDH23 CDK5R2 CDK6 CDKN1A CDKN1C CDR2L CEBPB CEBPD CELF2 CELSR3 CENATAC CENPC CENPF CENPU CEP120 CEP128 CEP135 CEP15 CEP152 CEP170 CEP192 CEP295 CEP350 CEP43 CEP44 CEP63 CEP85L CEP97 CERCAM CERS4 CERS6 CES3 CFAP251 CFAP44 CFAP97 CFH CFHR1 CH25H CHAC1 CHD1 CHD5 CHD6 CHD9 CHIC1 CHM CHML CHMP1B CHRM1 CHRM3 CIAO3 CILK1 CILP2 CIP2A CIT CKAP2 CKAP5 CLDN15 CLDN23 CLDN4 CLDND2 CLIC3 CLIC4 CLIP1 CLIP2 CLN8 CLOCK CLSPN CLSTN3 CMTM8 CNOT1 CNOT12 CNTN1 CNTNAP2 CNTRL COBL COL12A1 COL13A1 COL4A1 COL8A1 COL9A2 COMMD6 COPS9 COX14 COX20 CPAP CPD CPED1 CPLANE1 CPSF2 CREB3L1 CRIM1 CRPPA CRYBB3 CRYBG1 CRYBG2 CRYBG3 CSAG3 CSE1L CSF1 CSF2 CSF2RA CSF3 CSPG4 CSTB CTDSPL2 CTNNAL1 CTSD CTSK CTU1 CUL4B CUL5 CXCL1 CXCL16 CXCL2 CXCL8 CXXC4 CXXC5 CYP1A1 CYP1B1 CYP2U1 CYP4F11 CYS1 CYSRT1 CYSTM1 CYTH4 DAGLA DBP DBT DCAF17 DCBLD2 DCP2 DDAH1 DDAH2 DDHD2 DDI2 DDIT3 DDIT4 DDO DDR2 DDTL DDX18 DDX21 DDX3X DDX42 DDX46 DDX60L DEDD2 DEK DENND1B DENND4A DENND5B DENND6B DEPDC1 DEPDC1B DEPP1 DES DGCR8 DGKE DGKG DGKH DHRS2 DHRS7 DHX29 DHX36 DHX58 DIAPH3 DICER1 DIS3 DISP2 DLGAP4 DLGAP5 DLK2 DLL4 DLX3 DMKN DMTF1 DMXL2 DNA2 DNAH11 DNAJB1 DNAJB2 DNAJC10 DNAJC13 DNM1L DNM3 DOCK10 DOCK4 DOCK7 DOK3 DOP1A DPM3 DPP8 DPY19L1 DPY19L3 DPY19L4 DPYD DPYSL3 DRD4 DSG2 DST DUSP1 DUSP10 DUSP5 DUSP8 DYNC1H1 DYNC2H1 DYRK1B DZIP3 E2F8 ECM1 ECT2 EDA2R EDEM3 EDIL3 EDN1 EEF1A2 EEF1AKMT2 EEIG2 EFNA1 EFNA3 EFR3A EGFL7 EGLN2 EGR1 EGR2 EHBP1 EHD2 EID3 EIF1 EIF1AX EIF1B EIF2S2 EIF3M EIF5B ELAC1 ELK4 EMB EML2 EML4 EML5 EML6 EMP3 ENAH ENO2 ENOSF1 ENPP1 ENTREP1 EOGT EP400 EPAS1 EPB41L2 EPB41L4A EPHA3 EPHA5 EPHA7 EPHB3 EPM2AIP1 EPOR EPRS1 ERBIN ERCC6L ERCC6L2 ERN1 ERRFI1 ESCO2 ETAA1 EVI2B EXD3 EXOC5 EXOC6 EZH2 F13A1 F2RL2 FAAH2 FAM111B FAM131A FAM131C FAM133B FAM13B FAM153A FAM169A FAM171A2 FAM174A FAM174B FAM184A FAM20C FAM220A FAM221A FAM241B FAM43A FAM76B FAM78A FAM91A1 FAM9B FANCA FANCB FANCD2 FANCF FANCI FANCL FAR1 FARP2 FAT1 FAT4 FBLN1 FBN1 FBXO2 FBXO32 FBXO43 FBXO44 FBXO9 FCHO1 FCHO2 FCMR FDFT1 FER FERMT3 FGD6 FGF1 FHDC1 FIGNL1 FIZ1 FKBP5 FKBP7 FKTN FLCN FLG FLVCR2 FLYWCH1 FMN1 FN1 FOS FOSB FOSL1 FOSL2 FOXA1 FOXD3 FOXG1 FOXN2 FREM2 FRK FRS2 FRY FRYL FSIP1 FSTL3 FTH1 FTL FUT1 FZD6 FZD8 GABARAPL1 GABRA5 GABRE GAD1 GADD45A GADD45G GADD45GIP1 GALC GALK1 GALNS GALNT1 GALNT6 GALNT9 GARIN2 GARNL3 GATA6 GCC2 GCNT3 GCOM1 GDF15 GEN1 GET4 GFER GGT1 GJA3 GJC2 GK5 GLA GLB1L GLB1L2 GLIS1 GMCL1 GNA15 GNB4 GNG12 GNG5 GNPDA1 GNPTAB GOLGA6L9 GOLGA7B GOLGA8B GOLGB1 GOLIM4 GOLM2 GOPC GPANK1 GPC6 GPCPD1 GPD2 GPHRA GPLD1 GPNMB GPR132 GPR135 GPR137B GPR137C GPR162 GPR37 GPR75 GPRC5C GPRIN3 GRAMD1C GRAMD4 GREB1 GRIN3B GRINA GRK3 GSAP GSN GSTO1 GSTP1 GSTT2B GTF2A1 GUCY1A2 GUF1 GULP1 GXYLT1 GXYLT2 H1-10 HACD2 HAUS6 HCN2 HDAC5 HDAC9 HDDC3 HEATR1 HECTD1 HECTD2 HELLS HELZ HEMK1 HERC1 HERC2 HERPUD1 HES1 HES7 HHIP HIC1 HID1 HIF1A HIVEP1 HKDC1 HLA-C HLTF HMBOX1 HMCN1 HMGCL HMOX1 HNMT HNRNPH1 HOGA1 HOOK1 HOOK2 HOOK3 HOXD1 HP1BP3 HPCAL1 HRH1 HRNR HS1BP3 HS2ST1 HS6ST3 HSD17B14 HSD3B7 HSH2D HSPA14 HSPA1A HSPA1B HSPA4L HSPA6 HSPA8 HSPB1 HSPB8 HTR1D HTR1F HUWE1 HYCC2 HYPK IBTK ICA1L ICAM1 ICAM5 ICE1 ICE2 ID2 IDE IER3 IER5L IFFO1 IFI27L1 IFI27L2 IFI44 IFI6 IFIH1 IFIT1 IFIT2 IFIT3 IFT43 IFT80 IGF2BP3 IGFBP6 IKBKG IKZF2 IL15RA IL16 IL17RC IL18BP IL1RAP IL22RA1 IL24 IL27RA IL32 IL6 IL6R IL7R ING3 ING4 INO80D INPP4B INSIG1 INTS5 INTU IPMK IPO5 IPO7 IPO8 IQCH IQGAP1 IQSEC2 IRAK2 IREB2 IRF1 IRF2 IRF5 IRF7 IRS2 ISG15 ISG20 ITGA1 ITGA6 ITGA7 ITGAV ITGAX ITGB1 ITGBL1 ITPKC ITPR2 ITPRID2 JOSD2 JPH1 JUN JUNB JUND KANK3 KAT6A KATNAL1 KCNAB3 KCNJ14 KCNK3 KCNK6 KCNMB4 KCNQ5 KCTD11 KCTD12 KCTD3 KDM6B KHK KIAA0513 KIAA0586 KIAA1958 KIDINS220 KIF11 KIF14 KIF15 KIF23 KIF27 KIF2A KIF5B KITLG KLC3 KLF10 KLF12 KLF13 KLF2 KLF3 KLF4 KLF6 KLHDC8B KLHL11 KLHL15 KLHL24 KLHL30 KLHL4 KLHL8 KMT2A KMT2C KMT2E KNL1 KNTC1 KRAS KRT17 KRT19 KRTAP2-3 KTI12 KTN1 KYNU L2HGDH L3MBTL1 LACTB LAMA1 LAMA3 LAMA4 LAMC2 LANCL1 LARP1B LARP4 LARP6 LAT2 LATS1 LBR LCOR LCORL LCP1 LDAF1 LFNG LGALS1 LGALS3 LHFPL2 LIF LIFR LILRB3 LIMS1 LIN54 LIN7B LIN7C LIPG LMAN1 LMBR1L LMBRD2 LMCD1 LMO2 LMO7 LMTK3 LNPEP LNPK LOC102724428 LOC102724594 LOC122539214 LPAR1 LPAR2 LPAR5 LPCAT1 LPCAT2 LPCAT3 LPGAT1 LPP LRAT LRBA LRP6 LRPPRC LRRC39 LRRC49 LRRC58 LRRC69 LRRC75B LRRC8B LRRC8E LRRK2 LRSAM1 LTB4R LTB4R2 LTBR LTN1 LUC7L3 LURAP1L LY6G5B LY96 LYPD3 LYPD8 LYPLA1 LYRM7 LYSMD1 LZTS2 MACF1 MAFF MAGEB2 MAGT1 MALT1 MAMSTR MAN1A2 MAN2A1 MAP1A MAP1S MAP2K6 MAP3K1 MAP3K14 MAP3K2 MAP3K20 MAP3K7CL MAP4K5 MAP7D3 MAPK8 MARCHF9 MAST1 MAST3 MATN2 MBLAC2 MBNL1 MBNL2 MBNL3 MBTPS2 MCEE MCM6 MCM7 MCM8 MCOLN3 MDK MDM2 MDN1 ME3 MECOM MED13 MEGF6 MEIS3 MESP1 MET METAP2 METRNL METTL25B METTL27 MFAP3L MFN1 MFNG MGAM MGST1 MGST2 MGST3 MIA3 MIB1 MIDN MIER3 MIGA1 MINAR1 MINDY1 MINDY2 MISP MKI67 MKLN1 MLLT11 MLPH MMP1 MMP15 MMP17 MMP24OS MMP3 MMS22L MOB3A MOB3C MON1A MON2 MPDZ MPHOSPH9 MPP7 MPPE1 MRE11 MRNIP MROH1 MRPL53 MRPS24 MRTFB MSH2 MSMO1 MTBP MTLN MTMR6 MTR MTX3 MUC12 MUC15 MVK MVP MX2 MXD4 MYADM MYBL1 MYCBP MYCBP2 MYEF2 MYH10 MYLIP MYO5A MYO5C MYO6 MYO9A MYOM3 MYORG MYSM1 N4BP2 N4BP2L2 NAA15 NAA16 NAB2 NAGK NAGS NAPSA NAV2 NBEA NBEAL1 NCAPD3 NCAPG NCAPG2 NCBP1 NCF2 NCKAP1 NCOA2 NCOR1 NCR3LG1 NDC1 NDRG1 NECTIN3 NEGR1 NEK11 NEU1 NEURL1 NEXN NF1 NF2 NFAT5 NFATC4 NFIL3 NFKB2 NFKBIA NFKBIB NFKBIE NGEF NGF NHERF2 NHLRC2 NICOL1 NIN NIPAL1 NIPBL NKD1 NKTR NKX2-5 NKX2-8 NLGN1 NMNAT1 NOCT NOD2 NOL3 NOP10 NOP53 NOSTRIN NOTCH2NLA NPAS1 NPAT NPC2 NPIPA9 NPR3 NQO1 NR1D1 NR1D2 NR1H3 NR2F1 NR4A1 NR4A2 NR4A3 NRIP1 NRK NRROS NSD3 NTM NTSR1 NUCKS1 NUDT14 NUDT21 NUDT6 NUP155 NUP210 NUPR1 NUSAP1 NXN OAS1 OAS2 OASL OBI1 OGFRL1 OLFML3 ONECUT2 OPA1 OPRL1 OPTN ORAI3 OSBPL8 OSGIN1 OTUD1 OTUD4 OTULINL OXCT1 P2RY2 P4HA2 PABIR2 PABPC4L PAFAH2 PALM PALS1 PANK3 PANX2 PAPOLA PAQR3 PARD6A PARP10 PATL2 PAX8 PAXBP1 PBRM1 PCDH9 PCLO PCM1 PCMTD2 PCNP PCNX1 PDE11A PDE1C PDE3B PDE5A PDGFA PDGFB PDIK1L PDLIM4 PDRG1 PDS5A PDS5B PDZD7 PDZD8 PEAK1 PEG10 PEX11G PEX39 PFKFB4 PGAP1 PGM2L1 PGPEP1 PHACTR2 PHC3 PHETA1 PHF10 PHF3 PHGDH PHIP PHLDA2 PHLDB2 PHLDB3 PHPT1 PHTF2 PI15 PI4K2B PIGK PIK3C2A PIK3C2B PIKFYVE PINK1 PINLYP PIR PITPNM3 PIWIL2 PKD2 PKHD1L1 PKIB PKN2 PKP2 PLAAT3 PLAAT4 PLCB1 PLCE1 PLCH2 PLCXD2 PLD1 PLD6 PLEKHA4 PLEKHG1 PLEKHG5 PLEKHG6 PLEKHH2 PLEKHM1 PLIN2 PLK4 PLPP1 PLS1 PLTP PLXNA2 PM20D2 PMAIP1 PNISR PNMA1 PNMA2 PNN PNPT1 PNRC1 POFUT4 POGLUT3 POLA1 POLM POLQ POLR1F POMK POPDC3 POU2F1 POU2F2 PPARGC1A PPAT PPCDC PPDPF PPIP5K2 PPP1R12A PPP1R15A PPP2R2C PPP2R3A PPP2R5B PPP3CC PRC1 PRDM5 PREX1 PRICKLE1 PRICKLE2 PRKAA1 PRKACB PRKD3 PRKDC PRMT3 PROCR PRPF38B PRPF40A PRPH PRR14L PRR20G PRR36 PRRC2C PRTFDC1 PRTG PRX PSAT1 PSD3 PSG4 PSIP1 PSMB10 PSMB9 PTAR1 PTBP3 PTGES PTGFR PTGR1 PTGS2 PTH1R PTHLH PTK6 PTPN11 PTPN13 PTPN14 PTPN4 PTPN6 PTPRG PTPRR PUM3 PUS7 PUS7L PWWP2B PYROXD1 QRICH2 QSER1 R3HDM1 RAB11FIP2 RAB11FIP4 RAB17 RAB30 RAB36 RAB39A RAB3IL1 RAB9A RAD18 RAD21 RAD54B RADX RAI14 RALGAPA1 RANBP17 RANBP2 RAP1GAP RAPGEF2 RAPGEF5 RAPGEF6 RAPH1 RASD1 RASD2 RASEF RASGRP3 RASSF8 RB1 RBBP8 RBL1 RBL2 RBM12B RBM25 RBM41 RBM47 RBMS2 RBMS3 RC3H2 RCHY1 RCOR2 RCSD1 RDX RECQL REEP3 REL RELB RENBP REV3L REX1BD RFC1 RFC3 RFX1 RFX7 RGS14 RGS16 RGS5 RGS7 RGS9 RHEBL1 RHOB RHOBTB3 RIBC2 RIC1 RICTOR RIF1 RILP RILPL1 RIMBP3 RIMS2 RINL RIT1 RLIM RMI1 RND1 RNF122 RNF150 RNF152 RNF215 RNF227 RNMT ROBO1 ROBO2 ROCK1 ROCK2 ROR1 RORB RPGRIP1 RPGRIP1L RPP25 RPP25L RPS6KA3 RPS6KA5 RPS6KB1 RRAGC RRAGD RRAS RRM2B RRP15 RSAD2 RSBN1L RSF1 RSKR RSPH3 RSPH9 RSPO3 RTEL1 RTKN RTKN2 RTL8C RTN2 RTN4R RTN4RL2 RTTN RUFY2 RUNX2 RXRA RYR3 S100A10 S100A11 S100A13 S100A2 S100A3 S100A6 S1PR2 SACK1H SACS SALL2 SAMD10 SARDH SAT1 SAT2 SAXO3 SBNO1 SCAF11 SCAMP1 SCAMP4 SCML2 SCRN3 SDHAF1 SDK1 SDR16C5 SDSL SEC31B SEC63 SECISBP2L SECTM1 SELENOM SELPLG SEMA3A SEMA3C SEMA3D SEMA3E SEMA3F SEMA6A SEMA6C SEPTIN10 SEPTIN11 SERHL2 SERPINE1 SERPINF2 SERPINH1 SERTAD1 SERTAD4 SESN3 SESTD1 SETD2 SETD9 SETX SFN SFXN2 SGK3 SGMS2 SGPP2 SGTB SH2B2 SH2D5 SH3BP5 SH3BP5L SH3TC1 SH3TC2 SH3YL1 SHC4 SHFL SHISA4 SHISA9 SHLD2 SHPRH SIGIRR SIK1 SKIC3 SKP2 SLAMF7 SLC12A2 SLC12A7 SLC12A8 SLC16A13 SLC16A14 SLC16A7 SLC17A5 SLC19A1 SLC22A23 SLC22A3 SLC25A20 SLC25A24 SLC25A27 SLC25A40 SLC25A45 SLC26A4 SLC29A2 SLC2A3 SLC30A1 SLC30A9 SLC35A3 SLC35C1 SLC35D2 SLC35E4 SLC36A4 SLC37A2 SLC38A1 SLC39A10 SLC39A4 SLC3A2 SLC48A1 SLC4A7 SLC5A3 SLC66A1 SLC66A3 SLC67A1 SLC6A8 SLC7A11 SLC7A2 SLC7A6 SLCO1B3 SLCO4A1 SLF2 SLFN12 SLIT2 SLK SLTM SMAD5 SMAD6 SMAD7 SMARCA1 SMARCA5 SMARCAD1 SMARCE1 SMC1A SMC2 SMC3 SMC4 SMC5 SMCHD1 SMG1 SMG9 SMIM10L2A SMIM14 SMIM19 SMIM29 SMPD1 SNAI1 SNAI2 SNAP91 SNCG SNN SNRNP48 SNRPA SNTA1 SNX13 SOCS1 SOD3 SORBS2 SORT1 SOX18 SOX6 SP3 SP4 SP5 SPACA6 SPACA9 SPAG4 SPANXA1 SPANXA2 SPANXD SPATA2L SPATA32 SPCS3 SPDL1 SPEN SPHK1 SPNS2 SPOCK1 SPOCK2 SPOPL SPRY1 SPSB1 SQOR SQSTM1 SRC SRCAP SRCIN1 SREBF1 SRGN SRSF10 SRSF5 SRXN1 SSX2IP STAG1 STAG2 STAP2 STARD10 STARD9 STBD1 STC1 STIL STK31 STK38L STPG1 STRN STS STT3B STX11 STX3 STXBP4 STXBP6 SUCO SUN3 SUSD4 SUZ12 SWI5 SYDE2 SYNC SYNE1 SYNE2 SYNGR3 SYT17 TAB3 TACC1 TACC2 TACSTD2 TAF12 TAF2 TAF9B TAGLN TAOK1 TAP1 TARBP1 TASOR TASOR2 TBC1D10A TBC1D31 TBC1D4 TBC1D8 TBC1D8B TBCE TBKBP1 TBXA2R TCAP TCF4 TCP10L TCP11L2 TCTA TEAD1 TEAD3 TEKTIP1 TENM1 TENM4 TENT2 TET1 TET2 TFAM TFEB TGFA TGFB2 TGFBR3 TGFBR3L TGS1 THAP3 THAP6 THAP8 THBD THBS1 THEMIS2 THOC2 TIA1 TICAM1 TINF2 TIPARP TIPE3 TIRAP TJP1 TJP2 TLCD4 TLE2 TLE6 TM4SF18 TM4SF19 TMCC2 TMCC3 TMEM101 TMEM106A TMEM123 TMEM135 TMEM143 TMEM150A TMEM156 TMEM161B TMEM168 TMEM181 TMEM229B TMEM234 TMEM238 TMEM245 TMEM40 TMEM42 TMEM51 TMEM53 TMEM54 TMEM63C TMEM67 TMEM79 TMEM86B TMEM8B TMEM92 TMOD2 TMOD3 TMPPE TMPRSS15 TMSB10 TMX1 TMX3 TNC TNFAIP3 TNFRSF12A TNFRSF13C TNFRSF14 TNFSF9 TNIP1 TNK1 TNNT1 TNPO1 TNXB TOLLIP TOM1 TOMM5 TOP2A TOP2B TOPBP1 TP53I3 TP53INP1 TP53INP2 TP53TG5 TPH1 TPP2 TPR TPRA1 TPRG1L TRAF1 TRAF3IP2 TRAPPC5 TRAPPC8 TRDMT1 TRIB1 TRIB3 TRIM16 TRIM17 TRIM21 TRIM24 TRIM33 TRIM37 TRIM47 TRIM54 TRIM59 TRIM62 TRIM66 TRMT13 TRMT9B TRPM4 TRPM7 TRPS1 TRPV2 TRRAP TSC22D1 TSC22D3 TSEN15 TSKU TSPAN10 TSPAN2 TSPAN7 TSSK6 TTBK2 TTC21A TTC21B TTC3 TTC39A TTC4 TTLL1 TTLL7 TTN TUBA1A TUBB2A TUBB3 TUBB4A TUBGCP5 TUG1 TUT4 TWSG1 TXK TXLNG TXNDC16 TXNRD1 TXNRD3 U2SURP UACA UAP1L1 UBC UBE2L6 UBE4A UBN2 UBR1 UBR3 UBR5 UBXN2B UBXN7 UCN2 UFL1 UGDH UGGT1 UGGT2 UHMK1 ULBP2 UPP1 USF3 USP1 USP15 USP24 USP25 USP34 USP37 USP45 USP47 USP9X UTP20 UTRN VAMP7 VAT1 VAT1L VEGFA VEGFC VGF VGLL3 VPS13A VPS13B VPS13C VSIG10L VWA8 VWDE WBP2 WDFY3 WDHD1 WDR17 WDR35 WDR36 WDR72 WDR81 WNK3 WNT10B WNT7B WNT9A WWC2 XAGE1A XIAP XKR8 XPA XPO1 XPO4 XPR1 XRN1 YBEY YES1 YOD1 YTHDC2 ZBTB17 ZBTB20 ZBTB37 ZBTB7B ZBTB7C ZC3H10 ZC3H12A ZC3H12B ZC3H12C ZC3H13 ZC3H7A ZC3HAV1 ZDBF2 ZDHHC17 ZDHHC20 ZDHHC21 ZDHHC24 ZFAND2A ZFHX2 ZFHX4 ZFP36 ZFP69B ZFPM1 ZFYVE16 ZGRF1 ZHX1 ZKSCAN4 ZKSCAN8 ZMAT1 ZMAT5 ZMYM4 ZNF106 ZNF169 ZNF19 ZNF205 ZNF222 ZNF239 ZNF296 ZNF300 ZNF319 ZNF358 ZNF367 ZNF37A ZNF397 ZNF414 ZNF416 ZNF420 ZNF428 ZNF451 ZNF461 ZNF497 ZNF503 ZNF507 ZNF519 ZNF521 ZNF524 ZNF547 ZNF561 ZNF595 ZNF600 ZNF616 ZNF619 ZNF652 ZNF655 ZNF668 ZNF697 ZNF71 ZNF714 ZNF718 ZNF74 ZNF747 ZNF766 ZNF774 ZNF777 ZNF780A ZNF780B ZNF787 ZNF800 ZNF805 ZNHIT2 ZRANB2 ZSCAN20 ZSWIM3 ZSWIM4 ZWILCH

Column: 41419_2026_9008_MOESM4_ESM.xlsx-TOP50-OTS-SUV39H2_KO-gene_id; 41419_2026_9008_MOESM4_ESM.xlsx-TOP50-OTS-SUV39H2_KO-gene_name
Genes (50): ADGRG1 ALAS1 ANGPTL4 AQP3 BHLHE40 CD22 CDK6 CDKN1A CLDN4 CXCL8 CYP1A1 CYP1B1 DDIT4 EGR1 ERRFI1 EZH2 GABARAPL1 GDF15 GOLGA7B GPNMB GPRC5C HERPUD1 HS1BP3 HSPB8 IFIT1 IFIT2 IFIT3 ISG20 LCP1 LIF LIPG NDRG1 NEU1 NFKB2 OASL OPTN PFKFB4 PPP1R15A PTGS2 RELB SLAMF7 SLC67A1 SQSTM1 STC1 TGFA TIPARP TSC22D1 TUBA1A UAP1L1 WNT7B
